Paper: PMC7581879
Gene lists read by software from the paper's tables and supplementary files (Rummagene). Names were converted to human gene symbols, whatever the organism studied; row order is not kept.

Column: mmc2.xlsx-RAIDS_algo_filtering_wLOH_forma-Gene
Genes (436): ATRIP, ERBB2, NOTCH2, SPON1, PSIP1, PTPN11, AFF1, NF1, CTNNA1, EXO1, EI24, DAB2IP, DDR2, APC, CELA1, AFF3, REV1, KDR, WRN, MAP3K1, KRABD3, LTF, PDE4DIP, IL6ST, ERCC4, CDK12, RAD50, TAL1, GATA2, TMEM70, NCOA2, CDH11, AKT2, KLF6, ATM, RGS3, PKD1L3, KMT2A, AXL, DAAM1, CD79A, BCL11B, FLT4, TSC2, RAD51C, H2AZ2, U2AF1, IRF4, F2, BLM, H3C2, NDUFS8, TAF1L, IRS2, ZNF595, FZR1, USP1, CIC, RAD51, SAMD9, BCOR, PML, NDUFS3, CDC7, CDC73, MYD88, AURKC, SMARCB1, CDH2, GUCY1A2, KDM5C, IKZF1, SYK, MSH2, RNASEL, ATPAF2, DGKK, INPP5D, NFKB2, MUC1, PTCH1, NDUFV1, CRKL, PAX3, SDHB, RPS6KA2, SDHA, TSHR, CDK4, MYH11, LTK, IKBKB, GDNF, CREBBP, JAK2, FLT3, KIZ, PPP2R1A, NSD1, RNF43, NDUFB7, ZNF521, TAS2R19, NDUFB2, DYNC2H1, WAS, AKAP9, BLNK, IGF1R, AURKA, RRM1, RARA, MITF, EPHB6, AURKB, ATP5F1B, DNA2, MAP3K14, BRD3, FANCI, NDUFS1, EPHA3, RNF8, CILK1, ITGB2, FANCA, PRKAR1A, AXIN1, TBX22, ETV1, CDH5, SETD2, ALK, ATP5PO, NLRP1, BUB1B, NFE2L2, KRAS, FOXL2, DICER1, NEDD4, ADGRB3, KEAP1, CSF1R, PTGS2, BMPR1A, PKHD1, FOXO3, PKD1L2, NDUFA3, IFT140, PPARG, CDH1, CBL, JAK3, RUNX1T1, ERCC5, ACAD9, NUMA1, TLR4, RAB32, DPYD, XRCC1, POU5F1, FGFR4, SMAD4, DST, PAX8, MAPK8, KDM6A, PTCH2, BTK, PIK3CG, EML4, NOTCH1, SDHD, SYNE1, IL21R, EGFR, LAMP1, RB1, DNMT3A, TRIM24, EP400, ZAN, BAP1, DOCK1, LCK, CTNNB1, FLI1, DEK, CDK8, IGF2R, ITGB3, BAZ1B, HECTD1, CCNE1, MED13, GRM8, PMS2, ATP5PB, NIN, PIK3C2B, IL7R, SIN3A, KIT, FUBP1, TCF7L2, CLEC17A, NUP214, FBXW7, MMP2, HNF1A, BRCA1, ROS1, EPHB1, MAP2K4, ATRX, TPR, SOX11, ABL1, SEPTIN9, XRCC4, CRTC1, XAB2, FLCN, PTPRD, TREH, CYP2C19, IFT122, PIK3R2, NDUFB4, STK36, SNX19, PRKDC, TCF7L1, H1-8, UGT1A1, CASP8, CSMD3, PIK3CA, MRE11, SBDS, NF2, KMT2C, SMARCA4, BCL9, POT1, CHEK2, RPTOR, MYH9, KNL1, ECSIT, FANCM, COL1A1, BRCA2, MN1, REL, TCF3, BCL3, CRBN, MED12, MTRR, PLA2G4A, NDUFS7, RPA1, SETBP1, CHTF18, BCR, SMO, TNFRSF14, BRAF, FN1, TSC1, MLH1, NDUFA9, TFE3, ABL2, POLN, CDKN2A, FGFR2, ACVR1B, TRRAP, RAF1, TET1, BRIP1, SGK1, NCOA1, MYL1, CCND1, TNK2, SCAMP1, ERBB3, FOXP1, MBD1, TGFBR2, ZNF384, FLT1, LIG1, PHOX2B, PIK3CB, MET, PBX1, PMS1, HERC1, ERCC2, CLSPN, SRC, MSH6, BCL2L1, ATP5F1A, ADGRA2, FANCD2, PLCG1, WT1, TIMP3, EXT1, SMARCA5, STK11, GATA1, MCM5, PER1, FGFR3, MALT1, TLN1, CCND2, UBR5, TRIP11, RUNX1, SSX1, TP53BP1, EPHB4, ATR, NTRK1, ERCC3, PAK3, AR, BIRC2, SOX9, LIG3, RNF213, DNMT1, PDGFRB, G6PD, SUFU, USP9X, MYCL, AKT1, FANCB, B2M, ARID2, PALB2, LTBP1, ADGRL3, XPC, FANCF, MUTYH, NUP98, MAPK1, TAF1, MAFB, KLF4, EPHA7, FH, NSD2, ADAMTS20, SF3B1, MTR, GNA11, SMAD2, PIK3R1, TP53, CARD11, PRDM1, SMUG1, RALGDS, NDUFS6, MAGI1, POLK, MCM2, CDH20, GNAS, TRIM33, TGM7, MYB, ESR1, MARK4, ATP5F1D, BIRC3, EZH2, MCM4, STAG2, FOXO1, XPO1, PLEKHG5, MPL, PTEN, ARID1A, AKT3, NCOR1, MTOR, ERG, ACVR2A, KMT2D, TET2, MARK1, MAF, HIF1A, BCL11A, NKX2-1, FAS, SOX2, SPOP, JAK1, LRP1B, ARNT, MAGEA1, ARID1B, NOTCH4, ERBB4, RECQL5, HOOK3, TCF12, NBN, FANCC, NFKB1, TOP1, XRCC2, EP300, MYC, NTRK3, PDGFRA, MLLT10, PRKCD, NDUFAF1, MCL1
